Paper: PMC11488643
Gene lists read by software from the paper's tables and supplementary files (Rummagene). Names were converted to human gene symbols, whatever the organism studied; row order is not kept.

Column: nihms-2028794.nxml-Table_2-Gene
Genes (7): SOST, POU5F1, BMI1, CXCL5, SOX2, NANOG, ISLR

Column: nihms-2028794.nxml-Table_3-Peak_Name
Genes (20): MYZAP, THBS3, AMBP, ISLR, COTL1, FBLN2, POSTN, PTGDS, ITIH3, CCN2, IGF2, SYNC, MGP, AFP, IGFBP3, CD14, PPIA, NID2, SOST, FBLN5
